Paper: PMC10342372
Gene lists read by software from the paper's tables and supplementary files (Rummagene). Names were converted to human gene symbols, whatever the organism studied; row order is not kept.

Column: jcm-12-04313.pdf-4-Unnamed_0
Genes (8): BAG6, C6orf47, CLIC1, GPANK1, MSH5, PRB3, PSMD1, RPS5
